Paper: PMC4855300
Gene lists read by software from the paper's tables and supplementary files (Rummagene). Names were converted to human gene symbols, whatever the organism studied; row order is not kept.

Column: nihms776611.nxml--Key_Drivers_in_Module_42
Caption: 42 network genes in THP-1 macrophages and reduced cholesterol-ester accumulation in THP-1 foam cells (**Table 2**)  Effects of siRNA Targeting of the AAW Key Drivers in RGN Module 42 (Figure 3D) on Network Gene Activity and Cholesterol-Ester Accumulation in THP-1 MacrophagesTotal Affected GenesNominal p ValuePOLR2IPQBP1AIPDRAP1MRPL28PCBD1ZNF91
Genes (7): AIP, DRAP1, MRPL28, PCBD1, POLR2I, PQBP1, ZNF91

Column: NIHMS776611-supplement-Table_S4.xlsx-Sheet1-Table_S4_Candidate_Genes_of_Genome_Wide_Significant_Loci_Identified_by_GWAS
Caption: and 147 genes of 309 candidate genes proposed for risk loci identified by GWASs (**Table S4**)
Genes (53): ABCG5, ABCG8, ABO, ADAMTS7, ALDH2, ANKS1A, APOA1, APOA5, APOB, APOE, CAD, CDKN2A, CDKN2B, CNNM2, COL4A1, COL4A2, CXCL12, CYP17A1, EDNRA, FES, FLT1, GUCY1A1, GUCY1B1, HDAC9, IL6R, JCAD, KCNE2, LDLR, LIPA, LPA, LPL, MIA3, MRAS, NT5C2, PCSK9, PDGFD, PEMT, PHACTR1, PLG, PLPP3, RAI1, RASD1, SH2B3, SORT1, TCF21, TRIB1, UBE2Z, VAMP8, WDR12, ZC3HC1, ZEB2, ZFP64, ZPR1

Column: NIHMS776611-supplement-Table_S4.xlsx-Sheet1-Unnamed_1
Caption: and 147 genes of 309 candidate genes proposed for risk loci identified by GWASs (**Table S4**)
Genes (171): A2ML1, ABCA1, ABCA8, ABCB11, ABCG5, ABCG8, ABO, ACAD11, ALOX5, ANGPTL1, ANGPTL3, ANGPTL8, ANXA9, APOA1, APOA4, APOA5, APOB, APOC1, APOC2, APOC3, APOC4, APOE, APOH, ARL15, ASAP3, BRAP, BRCA2, BUD13, CBLN3, CCDC92, CD36, CELSR2, CERS2, CETP, CILP2, CMIP, COBLL1, CPS1, CSNK1G3, CTCF, CUBN, CYP7A1, DAGLB, DHX38, DLG4, DNAH11, DOCK6, DOCK7, EHBP1, ERGIC3, FADS1, FADS2, FADS3, FAM117B, FAM13A, FOLH1, FRK, FTO, FUT2, GALNT2, GCKR, GPAM, GPR146, H4C3, HAS1, HAVCR1, HBS1L, HECTD4, HERPUD1, HFE, HMGCR, HNF1A, HNF4A, HP, HPR, ILRUN, INSIG2, IRF2BP2, IRS1, KANK2, KHNYN, KLF14, LACTB, LCAT, LDLR, LDLRAP1, LILRA3, LILRB2, LIPC, LIPG, LPA, LPL, LRP1, LRP4, LRPAP1, MACF1, MACO1, MADD, MAFB, MARCHF8, MC4R, MLXIPL, MMAB, MTARC1, MVK, MYL2, MYLIP, NAT2, NCAN, NECTIN2, NIPSNAP3A, NIPSNAP3B, NLRC5, NPC1L1, NR0B2, NR1H3, NUP93, NYNRIN, OR4C46, OSBPL7, PABPC4, PBX4, PCSK9, PEPD, PGS1, PHC1, PIGV, PLEC, PLTP, PPP1R3B, PRMT8, PSRC1, RAB3D, RAB3GAP1, RAF1, RBM5, RPS3A, RSPO3, SBNO1, SCARB1, SETD2, SLC12A3, SLC39A8, SNX13, SNX5, SORT1, SOX17, SPC24, SPTLC3, SPTY2D1, ST3GAL4, STAB1, STARD3, SUGP1, TIMD4, TOMM20, TOMM40, TOP1, TRIB1, TRPS1, TSPAN16, TTC39B, UBASH3B, UBE2L3, UGT1A1, VEGFA, VIM, VLDLR, ZNF648, ZNF664, ZPR1

Column: NIHMS776611-supplement-Table_S4.xlsx-Sheet1-Unnamed_2
Caption: and 147 genes of 309 candidate genes proposed for risk loci identified by GWASs (**Table S4**)
Genes (42): ADCY5, ADRA2A, AGMO, ARAP1, C2CD4A, C2CD4B, CHL1, COBLL1, CRY2, DGKB, DPYSL5, FADS1, FOXA2, G6PC2, GCK, GCKR, GIPR, GLIS3, GRB14, HTR1A, IGF1, IGFALS, IGFBP3, IRS1, LARP6, MADD, MRPL33, MTNR1B, NUBP2, PCSK1, PDGFC, PDX1, PPP1R3B, PROX1, SGSM2, SLC2A2, SLC30A8, SORCS2, TCF7L2, TNS3, TUBA3C, VPS13C

Column: NIHMS776611-supplement-Table_S4.xlsx-Sheet1-Unnamed_3
Caption: and 147 genes of 309 candidate genes proposed for risk loci identified by GWASs (**Table S4**)
Genes (58): AP3S2, ARAP1, ARF5, ATM, BCL11A, C2CD4A, C2CD4B, CAMK1D, CCNQ, CDC123, CDKAL1, CDKN2A, CDKN2B, DUSP9, FITM2, FTO, GCC1, GLIS3, GPSM1, GRK5, HHEX, HMG20A, HMGA2, HNF1B, HNF4A, IDE, IGF2BP2, IRS1, JAZF1, KCNJ11, KCNQ1, KLF14, LAMA1, LEP, LGR5, MAEA, MTNR1B, PAX4, PRC1, PSMD6, PTPRD, R3HDML, RASGRP1, RBM43, RND3, SLC16A11, SLC16A13, SLC30A8, SND1, SPRY2, SRR, TCF7L2, THADA, TP53INP1, TSPAN8, ZBED3, ZFAND3, ZFAND6

Column: NIHMS776611-supplement-Table_S6.xlsx-Sheet1-Unnamed_1
Caption: and GWA genes as prior candidate regulators (Figures 3 and S2–S5; Tables S5 and **S6**)
Genes (1346): AADAC, ABAT, ABCC4, ABCG2, ABCG5, ABCG8, ABLIM3, ABRA, ACAP1, ACBD7, ACCS, ACOT6, ACSL5, ACTA2, ACTN2, ACTN3, ADA, ADA2, ADAM32, ADAMTS5, ADGRE1, ADGRE2, ADH1A, ADH1C, ADH6, ADORA2B, ADRA2B, ADRB1, ADSS1, AEBP1, AGPAT1, AGT, AIF1L, AIP, AK7, AKNA, AKR1B10, AKR1C2, AKR1E2, ALDH1A3, ALDH1B1, ALDH5A1, ALDH8A1, ALOX15, ALX1, ALX3, AMACR, AMDHD1, AMPH, ANG, ANKRD26, ANKRD42, APBB1IP, APBB2, APOA1, APOA5, APOB, APOD, APOE, APOM, AR, ARG1, ARG2, ARHGAP10, ARHGAP25, ARHGAP33, ARHGEF12, ARHGEF28, ARHGEF35, ARID1A, ARID5A, ARMC9, ARNT2, ASB15, ASCL1, ASRGL1, ATAD2, ATF3, ATF5, ATOH8, ATOSA, ATP6V1G3, ATRNL1, AVIL, B3GALT2, B3GLCT, BACE2, BACH2, BARX2, BATF2, BCAT1, BCL11A, BCL2A1, BCL6B, BCLAF1, BCO2, BCOR, BDH1, BEGAIN, BHLHE22, BHLHE40, BHLHE41, BHMT2, BICC1, BLID, BLZF1, BMAL1, BMAL2, BMP2, BMPR1A, BNC1, BPI, BPIFB2, BPTF, BRCA1, BRCA2, BRDT, BROX, BSCL2, BTAF1, BTBD16, BTNL3, BTNL8, BTNL9, C11orf71, C12orf75, C14orf39, C19orf33, C1QL3, C1QTNF7, C1QTNF9, C1orf53, C4BPA, C5orf58, CABCOCO1, CACNA1E, CACNB2, CALHM4, CAMK4, CAND2, CAPG, CAPN12, CATSPER1, CATSPERE, CAV3, CAVIN1, CBFA2T3, CBR3, CBX4, CC2D2A, CCDC102B, CCDC110, CCDC122, CCDC163, CCDC18, CCDC7, CCL23, CCL3, CCL8, CCN5, CCNE1, CD163, CD2, CD27, CD300C, CD4, CD68, CD80, CD86, CD8A, CDH1, CDKN1C, CDKN2A, CDKN2B, CDO1, CEBPA, CEBPB, CEBPD, CEBPE, CELSR2, CENPF, CENPK, CENPQ, CENPU, CERS3, CES5A, CFAP263, CFAP43, CFAP57, CFAP91, CFB, CFH, CFHR3, CHN2, CHODL, CHRNA3, CHRNA5, CHURC1, CIITA, CIMIP6, CIRSR, CITED1, CITED2, CITED4, CKAP2, CKB, CKS2, CLC, CLDN10, CLDN11, CLDN4, CLEC10A, CLEC12A, CLEC1B, CLEC2D, CLEC3A, CLEC3B, CLEC4C, CLGN, CLHC1, CLIC5, CLIC6, CLRN3, CLSTN2, CNGA1, CNTN3, CNTN6, CNTRL, COCH, COL15A1, COL1A2, COL24A1, COL4A2, COL4A4, COL5A3, COL8A1, COLGALT2, CPE, CPM, CPVL, CREB3L1, CREB3L3, CREB5, CREM, CRISPLD1, CRISPLD2, CRYM, CSF1R, CSRNP1, CTNNAL1, CTNS, CTSS, CTSW, CUX2, CWH43, CX3CL1, CX3CR1, CXCL10, CXCL12, CXCL5, CXCL9, CYB5R5, CYFIP2, CYP17A1, CYP27C1, CYP4B1, CYP4F11, CYP4F2, CYP4V2, CYSTM1, CYTL1, DACH1, DACT2, DAPK2, DBH, DBP, DBX2, DCT, DDAH2, DDTL, DDX60, DEFB1, DEMA1, DHCR24, DHFR, DHRS2, DHRS9, DIP2C, DIPK2A, DKK3, DLX2, DLX3, DLX5, DLX6, DMGDH, DMRT1, DMRT2, DMRT3, DMRTA1, DMRTA2, DMTF1, DNAH7, DNALI1, DNMT1, DNMT3B, DNMT3L, DOCK10, DPPA4, DPT, DPY19L2, DRAP1, DRICH1, DSC3, DSG1, DSP, DTX1, DYNC1I1, E2F1, E2F2, E2F7, E2F8, EAF2, EBF1, EBF2, EBF3, EDN1, EDNRA, EFCAB7, EGR1, EGR2, EGR3, EHF, EHHADH, ELF1, ELF3, ELF5, ELOVL7, EMX2, EN1, EN2, ENO3, ENPP2, EOMES, EPAS1, EPCAM, EPSTI1, ERAP2, ERP27, ERV3-1, ESAM, ESR1, ESRRB, ESRRG, ETV1, ETV3, ETV5, ETV6, ETV7, EXOC6B, EYA2, EZH2, F11, F2RL1, F5, FABP4, FADS1, FAM111B, FAM13C, FAM149A, FAM151B, FAM184A, FAM228A, FAM241B, FAM3B, FAXDC2, FBLN5, FBN2, FBXL22, FBXO6, FCGBP, FCN1, FCRL3, FCRL5, FCRLB, FEN1, FGF18, FGF20, FHDC1, FHL2, FHL5, FLACC1, FLI1, FLNA, FLT1, FMO2, FMO3, FMO5, FOLR3, FOS, FOSB, FOSL1, FOXA1, FOXA2, FOXA3, FOXC1, FOXD1, FOXE1, FOXF1, FOXF2, FOXG1, FOXM1, FOXN4, FOXP3, FOXQ1, FOXS1, FSTL1, FSTL5, FTCD, FXYD2, FXYD6, FZD1, GABRB1, GABRB2, GADL1, GALNT18, GALNT3, GAPT, GAREM1, GAS7, GASK1A, GATA1, GATA3, GATA6, GBP3, GBX1, GCOM1, GDPD3, GET1, GFI1B, GGH, GK5, GLI1, GLI2, GLI3, GLT1D1, GNE, GNMT, GNRH1, GNRHR, GPA33, GPR180, GPR22, GPR88, GPX3, GPX7, GRAMD4, GRB14, GRIA2, GRK4, GSC, GSDMA, GSTA1, GSTM3, GSTM5, GSTO2, GSTZ1, GTF2I, GUCY1A1, GUCY1B1, GZMH, HAND1, HAND2, HAO1, HAP1, HCLS1, HDAC1, HDAC6, HEATR4, HECW2, HEPHL1, HES1, HES6, HESX1, HEXIM2, HEY1, HEY2, HEYL, HGD, HHEX, HIF3A, HIPK2, HJURP, HLA-A, HLA-C, HLA-DOB, HLA-DQA1, HLA-DQB1, HLA-DQB2, HLA-DRB1, HLA-DRB5, HLF, HLX, HMBOX1, HMGA1, HMGN1, HMGN5, HNF1B, HNF4G, HOGA1, HOMER2, HOPX, HOXA10, HOXA11, HOXA4, HOXA5, HOXA6, HOXA7, HOXA9, HOXB2, HOXB3, HOXB4, HOXB5, HOXB6, HOXB7, HOXB8, HOXB9, HOXC10, HOXC4, HOXC5, HOXC6, HOXC8, HOXC9, HOXD1, HOXD10, HOXD3, HOXD8, HOXD9, HPSE2, HRCT1, HRK, HSD17B13, HSD17B8, HSF5, HSPA1B, HSPA4L, HSPB3, ICA1, ICMT, ID1, ID2, ID3, ID4, IDI2, IDO1, IDO2, IFI27, IFI27L1, IFNG, IFT81, IGFLR1, IKBKB, IKZF1, IKZF2, IKZF3, IL15, IL17RB, IL18RAP, IL20RB, IL26, IL31RA, IL6, IL6R, INAVA, INTU, IPMK, IRF1, IRF4, IRF6, IRF7, IRF8, IRX2, IRX3, IRX5, IRX6, ISL1, ITGB3BP, ITGB7, ITGBL1, ITIH4, IZUMO4, JAKMIP2, JARID2, JAZF1, JCAD, JDP2, JPH2, JUN, JUNB, KANK4, KAT2A, KCNA4, KCNB1, KCNB2, KCNE2, KCNE3, KCNH8, KCNJ15, KCNK1, KCNN4, KCNS2, KCNS3, KCTD3, KCTD4, KDM4C, KHDC1, KIAA0040, KIF24, KLF1, KLF11, KLF12, KLF15, KLF2, KLF4, KLF5, KLF6, KLKB1, KLRB1, KMO, KMT2E, KNSTRN, KRT1, KRT2, KRT5, KRT77, LAIR1, LAIR2, LAP3, LCORL, LDB2, LDLR, LEF1, LEFTY1, LGALS2, LGALS4, LGALS9C, LHX6, LHX8, LIG1, LILRA3, LILRB1, LILRB4, LILRB5, LIN28B, LIPA, LIPN, LMCD1, LMOD3, LMX1A, LPA, LPL, LRRC3, LRRC61, LRRC69, LRRC8C, LRRCC1, LRRFIP1, LRRN1, LRRTM4, LSMEM1, LTB, LURAP1, LY6E, LY6G6F, LY75, LY86, LYPD2, LYVE1, MAFB, MAFF, MAK, MAL2, MAN1A1, MANSC1, MAP1B, MAP1LC3A, MAP3K5, MAPK8IP3, MARCO, MASTL, MATN3, MB, MBL2, MCM8, MCOLN2, MDN1, MECOM, MEIS1, MEIS2, MEOX1, MEOX2, MERTK, MESP1, MESP2, METTL21A, METTL27, MFAP3L, MFSD2A, MGMT, MGST2, MICA, MICB, MITF, MIX23, MKX, MLIP, MLKL, MLX, MLXIPL, MMP27, MOCOS, MRAS, MRPL21, MRPL28, MS4A14, MSC, MSR1, MSRA, MSX1, MTA3, MTCL1, MUC20, MX1, MXD1, MXI1, MXRA7, MYB, MYBL2, MYBPC1, MYC, MYCL, MYCN, MYCT1, MYEF2, MYF5, MYF6, MYH1, MYH2, MYH7, MYO16, MYO1F, MYOCD, MYOD1, MYOG, MYOM2, MYOZ1, MYRF, MYSM1, NAB2, NALF1, NAMPT, NANOG, NAT14, NBPF3, NDC80, NDUFS7, NEB, NECAB2, NECTIN2, NEFL, NEK10, NELL2, NEUROD6, NFATC3, NFATC4, NFE2, NFE2L3, NFIA, NFIB, NFIL3, NFIX, NFXL1, NHLH1, NHLH2, NKX2-1, NKX3-2, NLRP2, NME1, NOCT, NOSTRIN, NPAT, NQO2, NR0B2, NR1D1, NR1D2, NR1H3, NR1H4, NR1I2, NR1I3, NR2C2, NR2E1, NR2E3, NR4A1, NR4A2, NR4A3, NR5A2, NR6A1, NRIP1, NRIP2, NRK, NRN1, NSRP1, NSUN7, NT5M, NTF3, NTF4, NUCB2, NUDT2, NWD2, NYNRIN, OAS1, OASL, OBSCN, OCA2, ODAD2, OGN, OLFM1, OLFM4, OLFML2B, OLIG1, ONECUT1, ONECUT2, OR7E24, OSGIN1, OTX2, OXT, OXTR, P2RX1, P2RY12, P4HA2, P4HA3, PACRG, PANK1, PANX2, PARP15, PARVB, PAWR, PAX3, PAX7, PAXBP1, PAXIP1, PBX1, PBX3, PBX4, PCBD1, PCDHB12, PCDHB2, PCDHB9, PCGF2, PCOLCE2, PCP4L1, PCSK9, PDE11A, PDE5A, PDE8B, PDGFD, PDGFRL, PDLIM1, PEG10, PEG3, PEMT, PEX6, PGM3, PGR, PHACTR3, PHOX2B, PIGR, PIGZ, PIK3C2G, PILRB, PIM1, PIR, PITX2, PIWIL2, PKD1L2, PKNOX2, PLA2G7, PLAAT1, PLAAT3, PLAC9, PLAG1, PLAGL2, PLCD4, PLG, PLPPR4, PMAIP1, PNMA2, PNMA8A, PODXL, POLR1H, POLR2I, POU2AF1, POU2F2, POU3F1, POU3F2, POU4F1, POU4F2, PPARG, PPARGC1A, PPAT, PPM1E, PPM1K, PPP1R13L, PPP1R14C, PPP1R17, PPP1R1C, PPP1R2B, PPP1R3B, PPP2R2B, PPP2R3A, PQBP1, PRAM1, PRDM1, PRDM16, PRDM5, PRG2, PRICKLE1, PRKD2, PRMT6, PROCR, PROK2, PROM1, PROX1, PRPH2, PRRX1, PRRX2, PRSS16, PRUNE2, PSORS1C1, PSRC1, PTAFR, PTCHD3, PTCRA, PTGDR, PTGIS, PTPN5, PTTG1, PVALB, PYROXD1, PYROXD2, RAB26, RAB31, RAB36, RAB38, RAC2, RAD51AP1, RAMP2, RAMP3, RAP1GAP, RARB, RASD1, RASSF5, RBAK, RBM24, RBM38, RBM4, RBPMS2, RCAN1, REL, RERG, RFX2, RFX8, RGS7BP, RHCE, RHOXF1, RHPN2, RIPK3, RIPK4, RMI2, RNASE6, RND3, RNF150, RORB, RORC, RPP25, RRP12, RSF1, RTN1, RUNX1, RUNX1T1, RUNX3, RXRG, RYR2, S100A1, S100B, S100P, S1PR3, SALL2, SALL3, SAMD12, SAMD5, SAPCD1, SATB1, SATB2, SCAI, SCAMP5, SCAND3, SCARA3, SCARA5, SCGN, SCIMP, SCIN, SCLT1, SCPEP1, SCRG1, SCUBE2, SEC14L2, SEC14L5, SERPINA11, SERPINA3, SERPINA5, SERPIND1, SERPINE1, SERTAD1, SERTAD2, SERTAD3, SERTAD4, SETD9, SFRP1, SFTPD, SGCD, SH2D1B, SH3PXD2B, SHOX, SHOX2, SIDT1, SIGLEC10, SIGLEC12, SIGLEC16, SIGLEC5, SIK1, SIRAL2, SIRPB1, SIX1, SIX2, SIX3, SIX4, SIX5, SKA1, SKAP1, SLA, SLC10A4, SLC12A1, SLC12A8, SLC16A14, SLC16A3, SLC16A9, SLC17A2, SLC18A1, SLC1A1, SLC22A10, SLC22A2, SLC25A27, SLC25A51, SLC26A3, SLC27A2, SLC27A6, SLC28A2, SLC2A1, SLC2A10, SLC2A9, SLC35F2, SLC37A2, SLC44A3, SLC4A11, SLC5A11, SLC5A9, SLC6A1, SLC7A9, SLFN5, SLITRK1, SLITRK3, SLITRK6, SMAD7, SMAD9, SMARCA5, SMARCD3, SMC6, SMCO4, SMYD1, SNAI3, SNAP91, SNAPIN, SNCG, SNTA1, SNX10, SNX31, SOCS2, SOD2, SORBS3, SORT1, SOSTDC1, SOX10, SOX11, SOX13, SOX15, SOX17, SOX30, SOX4, SOX5, SOX6, SOX7, SOX8, SOX9, SP100, SP140, SP140L, SP4, SPATA20, SPATA4, SPESP1, SPI1, SPIB, SPIC, SPMIP2, SPON1, SPP2, SPRR1B, SPRYD3, SPRYD4, SREBF1, SRY, SSUH2, ST6GALNAC1, ST6GALNAC2, STAP2, STAT4, STEAP1, STEAP2, STK32B, STK36, STK4, STON1, STXBP6, SULT1B1, SULT1C2, SULT2A1, SUSD2, SUSD4, SVBP, SVEP1, SYCP2L, SYNJ2, TAF13, TAF7L, TAFA5, TAGLN, TAL1, TAL2, TARDBP, TARP, TBCEL, TBX15, TBX18, TBX19, TBX2, TBX21, TBX5, TBXT, TC2N, TCEA3, TCF12, TCF15, TCF7, TCP11L2, TDRD6, TEAD1, TEAD2, TEAD3, TEAD4, TEF, TEKT3, TENM2, TERB2, TFAP2A, TFAP2C, TFAP2D, TFCP2L1, TFDP1, TFDP2, TFEC, TFPI2, TGDS, TGFB1I1, THAP9, THNSL2, THOC1, TIMM10, TIPE3, TLL1, TLL2, TMA7, TMC1, TMEM132C, TMEM17, TMEM182, TMEM236, TMEM256, TMEM45B, TMF1, TMPRSS11A, TMTC1, TNFRSF10A, TNFSF8, TNN, TOPAZ1, TOX2, TP53, TP53BP2, TP63, TPM2, TPRG1, TREML2, TREML4, TRERF1, TRHDE, TRIB1, TRIB3, TRIM24, TRIM29, TRIM6, TRIM66, TRIP11, TRIP13, TSC22D1, TSC22D3, TSHZ2, TSLP, TSPAN13, TSPAN15, TSPAN33, TSPAN8, TSTD1, TTC12, TTC14, TTC39B, TUBB6, TWIST1, TWIST2, UBE2S, UGT2B11, UGT2B17, UGT2B28, UGT2B4, UHRF1, UNC13C, UNC5C, UPK3B, UROC1, USP16, USP43, VAMP8, VASN, VAV1, VEGFA, VENTX, VGLL2, VGLL3, VNN1, VNN2, VSTM1, VWA3B, VXN, WASF3, WNT11, WT1, XAF1, XCL1, XYLB, ZAR1L, ZBTB16, ZBTB18, ZBTB25, ZC3H8, ZCWPW2, ZDHHC2, ZEB1, ZFHX2, ZFHX4, ZFP37, ZFP42, ZFPM2, ZFY, ZG16B, ZGPAT, ZIC1, ZKSCAN1, ZMAT4, ZMYND12, ZNF117, ZNF124, ZNF132, ZNF136, ZNF138, ZNF154, ZNF197, ZNF208, ZNF215, ZNF232, ZNF233, ZNF234, ZNF256, ZNF257, ZNF266, ZNF334, ZNF33A, ZNF33B, ZNF354A, ZNF367, ZNF37A, ZNF382, ZNF396, ZNF404, ZNF423, ZNF429, ZNF43, ZNF471, ZNF483, ZNF514, ZNF528, ZNF568, ZNF593, ZNF675, ZNF682, ZNF69, ZNF711, ZNF714, ZNF749, ZNF80, ZNF83, ZNF85, ZNF90, ZNF91, ZNF92, ZNF93, ZSCAN4, ZYG11A
